Source: Rummagene, which extracts columns of genes from supplementary tables. Genes are given as human symbols even where the study used another organism, and not in the table's order.

Genes (9): SLC22A23 ALDH2 TCL1A DDRGK1 CCHCR1 CEP68 GLCCI1 HLA-A RBMS3
Column: v1.xml-Table_1-significant_gene_s

Paper: PMC3448823
